Paper: PMC6193260
Gene lists read by software from the paper's tables and supplementary files (Rummagene). Names were converted to human gene symbols, whatever the organism studied; row order is not kept.

Column: v1.xml-Table_1-Unnamed_2
Genes (7): ATP5PF, F10, F3, F5, F7, F8, F9
